Paper: PMC5987482 (part 7 of 15)
Source: Rummagene, which extracts columns of genes from supplementary tables. Genes are given as human symbols even where the study used another organism, and not in the table's order.

Column: 12864_2018_4810_MOESM5_ESM.xlsx-Comb_Iso3_DW-Table_S5_Isoform_specific_gene_enrichment_analyses_based_on_re-extracted_DEGs_of_the_CCHCR1_cell_lines_Combined_Iso3_DOWN; 12864_2018_4810_MOESM5_ESM.xlsx-Iso3_Up_Down-Unnamed_1
Genes (2364): DNAJC25, GAS6, ZNF324B, BIN3, SCARF2, SEC24B, ZNF667, ANTKMT, FRMD5, NCMAP, NLRP12, SIM1, FOXE1, PNMT, ADCY7, ASS1, IFI16, IGFBP7, PIWIL2, PNPLA3, KRT8, MSANTD3, TRMU, DUSP10, TGFB3, MINAR1, WDR72, PAPPA, TBXT, ACD, PSMB8, ZCCHC18, PLXND1, LPL, HOXA6, ADGRF5, MANEA, HAAO, GAS2L1, ACSF2, MKX, CASKIN2, CEACAM8, ST6GALNAC1, C19orf73, ARRDC2, SP100, CDCP1, KATNIP, H3C7, ERAS, KRT222, BAGE5, HLA-B, APCDD1, KLK7, ZNF365, ZNF385A, SLFN12L, PCDH19, H2AC1, ZNF91, CORO6, ZNF688, CTF1, ZSWIM5, ASH2L, ZNF611, ZNF595, STRA6, FAS, TRAF1, HPCAL1, SORBS3, OLIG1, RGS5, LY6K, PLEKHA7, TNFRSF1A, CTSF, DNAH7, CDC42BPG, HVCN1, ZFPM1, URM1, TRIM21, TNS4, GRIA3, TIFA, KIF24, RAB3A, MAN1B1, PLEKHG5, OBSL1, ADAMTS16, C2orf42, SNAI2, CERS4, COL4A3, PLA2G6, MAOA, SYCE2, RIMBP3B, RPGR, TMEM132A, CXCL17, LLGL1, FGF11, PRAF2, CNPY4, CCDC15, NLGN2, TGFB1, SYNJ2, PARP9, ZNF433, SLA2, REM2, SFRP5, CEMIP2, IRAK3, IFT140, SEMA5B, BMERB1, MACROD2, CFAP210, GNE, NOG, NOS1AP, AGPAT2, TMC6, GNS, H4C16, RAB33A, CD9, EMID1, PGBDF, H2AC8, FLNC, ERBB2, COL4A4, TGFB2, PCSK1, GPHRB, WFDC8, BCORL1, ETS1, CENPI, USB1, TLCD4-RWDD3, FSTL3, SEMA5A, HRH1, CABP5, PEA15, CCDC157, KCNMB3, SAMD15, VWA1, VAMP8, FXYD6-FXYD2, CDC14C, PPDPF, CARHSP1, ZNF500, TCEAL8, TNFAIP3, PCDH1, EPB41L1, EVA1A, RNASET2, KLF12, NXNL2, TEKT3, ATG10, OASL, GMCL2, AGBL2, POU3F1, DPM2, ZNF470, NME5, BOC, FBXO6, SVBP, SLC8B1, COL26A1, ZNF792, ZNF836, RFLNB, MYLK, EPB41L5, TLE5, SMARCA1, GTF2H4, ALKBH6, RNF182, MAP3K14, BRINP2, SNTG2, ETNK2, IKZF4, BSPRY, CYP39A1, CCDC39, SPATA33, ARMC3, LYZ, ACTBL2, ZBTB46, RTKN, ETFBKMT, SUGP1, POMK, UNC119, ASAP3, NTS, VAX2, FER1L5, IFI6, GPR39, DERA, NLRC5, CUZD1, MMP19, ZXDA, TIGD4, PDE7B, GAS7, LY96, PODNL1, PRIMA1, EXD1, FOXB1, WNT4, FRAT1, DYRK1B, ENKD1, SOX6, KCTD9, PVALB, STON1-GTF2A1L, PKP1, PKNOX1, GJC3, ZNF682, LGALS1, ODAD1, BRAF, LILRA5, AKR7L, H2AC17, LAYN, TRIM55, CPTP, ENTREP1, CRYAB, ACE, CLTRN, PIGU, DOLPP1, CRTC1, HNMT, NAIP, MAMDC4, STAT6, ASTN1, PFKL, ZNF98, ACOT4, CD1D, LHX1, PDE4B, PLXNA3, JPH3, PSMD5, C2CD4A, FBLN7, ZNF563, TICAM1, SNCAIP, ZNF385B, CABCOCO1, IGFBP3, RASA4, C19orf81, TRPM8, NOL3, KLHL25, S100A16, ZNF334, LINGO1, NAAA, ABHD14A, CORO2B, TCEA2, BAIAP3, ZFP28, APOBEC3B, ZNFX1, KDR, B4GALNT4, IFT25, KRT80, SFTPB, TM7SF2, EN1, ST8SIA6, EFCAB13, WWOX, TLE4, MAGIX, ARHGDIG, PNPLA4, F11R, ZNF502, H2AJ, ARSA, C5orf46, BHLHE22, ADGRG2, PTPN6, ABLIM2, COG3, NEK10, CLOCK, CXCR4, RLN2, BOLA2B, ITPRID1, LIPT2, SPATA4, ZNF135, SPIRE2, AHRR, ZNF649, INF2, TMEM200C, SNX16, USP20, ARHGEF15, AMY2B, MLH3, TP53I3, CHRNA10, FRG2, BARHL2, TMEM35B, CAMK2N2, ANKRD23, SLC68A1, ZNF189, PDK4, CD52, ATP2A3, TASL, MAPK11, CPXM1, PLEKHB1, ZNF600, LAMP2, MTCL2, CTSZ, EXD3, DIPK1A, ZNF862, GMPR, ADAM19, CAMK2N1, PTK7, SMIM11, GK3, GATD3, PPFIA3, MESP1, ORAI3, ZNF596, ARHGEF37, RHNO1, H2BC12, RIBC1, ZFP37, NKX2-3, PAX7, AMOT, DRC12, FHAD1, FMN1, PPEF2, IMPG2, FBLIM1, IGF2R, SLC25A37, CDK2AP2, TWIST2, TRPC1, ZUP1, COL25A1, SRGAP2B, ACER1, KMT2E, ECT2L, SMIM14, ZNF441, ZSCAN16, DNASE1L2, WIPI1, WFDC2, PRPF40B, ZC3H6, MAP1LC3A, GOLGA2, MAGED4, SLC5A5, TRPA1, TVP23C-CDRT4, PLCH1, LMO7, TBXAS1, DPP7, PHOSPHO2-KLHL23, SPINT1, ST6GALNAC2, FNDC3B, ZNF85, ZNF747, CDK18, HMX2, CARF, LCE1C, ANK1, IL1RAP, AGER, COQ4, PABIR1, HLA-DPB1, ZNF280B, NCOA5, SOX3, FUT6, UPK1A, TAF7L, IGSF11, MAP3K11, SPRR2G, GALNT10, NTN1, L3MBTL4, NFAM1, HDHD3, ZNF225, GSDMC, SAT1, ITGA1, UBOX5, LRP1B, AFAP1L2, ZBTB8B, ECHDC3, PLEKHF1, BARX1, ZBTB47, ASIC1, FBXL8, AMT, ADAMTS4, DIP2A, ZBTB25, TULP3, CTSK, NSDHL, TBX4, SLPI, GSDMB, MYD88, TPPP3, FOSL2, RINL, FLG, PAK3, CSRP1, C10orf67, MAP7D2, LY6G6C, AZGP1, ADGRG6, AKR1C2, GBP6, PPP1R3D, ZNF841, SPMIP8, RHBDD3, OR1J1, PCSK4, SPEF2, NUTM2D, RHBDL3, ARHGAP23, BMPER, SERPINF1, CLCN2, CRB3, SLFN12, NRK, SEZ6L2, PEX6, PROX1, IRF2, TM4SF20, GFRAL, RIPK4, NPFF, RBM43, SLX1B, DYDC1, TEAD4, BCAP29, MAGEE1, SLC60A1, KIAA0319, CCNO, C11orf52, B4GALT4, FXYD3, IFI30, FBXO8, CLCN6, PSMB9, SCUBE3, CXCL8, NOXA1, KDELR3, ZNF616, TBK1, PACSIN1, DCDC1, R3HDML, BTBD19, AMY1A, EVI5L, PMEPA1, GAK, COL6A1, MC5R, C9orf72, LARGE2, INS-IGF2, STXBP1, TMEM40, SEC16A, MLANA, MYO5C, H4C8, SLC44A2, SYTL1, TCTN2, PRICKLE3, KLRK1, ZNF75D, GNAI2, TRPM6, P2RX5, MYORG, TOP6BL, RFX2, HOPX, DHDH, CTXN1, MED18, CCL2, PLAT, HLA-DMA, CDC42SE1, TSTD2, GFI1, SGO1, ITGA3, TMEM250, ACADL, SWT1, ITPRIP, KBTBD2, PXDN, TIGD3, PARP11, OCEL1, HSD17B6, ZNF492, RAB9B, HSD17B14, LAMA2, NID1, LAMA5, ZNF726, SLC2A11, TMEM63C, PIAS1, NEK11, PIP5K1B, HOXA2, DYNC2I2, FRG2B, YPEL3, PARP3, EMCN, MT1F, ARHGAP24, PRTFDC1, ANKRD40CL, PAOX, PTN, IRF6, CRLF1, CFAP300, MMP15, CASP4, ZNF629, TMEM266, STYK1, AP3B2, HSF2BP, NSG1, FAM221A, DCHS1, MMP24, RSPO3, PJVK, SIPA1, TMEM176B, SDC4, CDH1, CFAP221, CD70, NR6A1, SBSN, GPANK1, CLHC1, PCSK9, EPHB6, R3HDM2, SHC2, WDR97, TNFSF10, UNKL, PRND, MORC2, C5AR1, FRMPD2, IDNK, SDC1, DAPK1, ATP7B, KCNRG, PLSCR4, SMTNL2, PMAIP1, TECPR2, ISG20, PLCB2, TCEAL6, MYL10, RRAS, PIK3IP1, MYLK4, ZNF883, CROCC, SPAG6, CRPPA, NLRC3, SLX1A, NPAS2, ALDH2, GAL3ST4, CNPY1, IRS4, DUSP18, PUDP, SEC14L2, PDK2, NINL, IAPP, FBLN5, HOXC11, TCEAL2, NLRP8, CCDC40, MEI1, RND1, MIEF2, MTMR8, PRKD2, PCDHB2, PGBD4, CEL, ACP7, ODAPH, PHF11, TLE1, COL27A1, ZNF165, NSUN3, SCN3A, SPATA7, ZNF423, ZNF615, AMPD3, SACK1B, HYAL3, ZNF90, AKNA, RAB14, RASSF4, EPM2A, SLURP1, CERKL, KLHL4, PRDM10, SHOX, SNN, SLC16A13, ADGRE2, LCE1D, LNX1, ZNF525, SLC35B2, MOB3C, DHRS9, ZNF320, NT5E, ULBP3, TMBIM1, AREG, PPP1R18, PROCA1, CCDC159, RGPD6, DSG1, SPA17, MEFV, ADGRB2, LCP1, SPATA20, CPED1, ZNF239, CATSPER2, ZNF497, STAT4, FICD, CD109, FAM24B, PLXDC2, ZNF160, LDLRAD4, RAD51D, MPG, HGSNAT, TAF1L, CA11, JAK2, LBX2, CCDC122, IGFL2, SNAP25, GSDMA, PPP1R1A, CYP4X1, TMOD2, SYT16, KHDC1, DNM1, KIRREL1, NEDD4, SULT1A1, DGAT2, CDSN, RNF215, IFT81, C22orf23, CGA, OAS3, BCL2, PLPP5, SPATA6, PEX39, WNT11, SLC7A14, C6orf141, CCDC110, FERMT1, ACTRT3, PRDX2, ERVMER34-1, SH2D4A, ADAMTS18, VWA5A, TSPAN6, VPS9D1, PRXL2A, IDH2, SOWAHB, HYAL2, MAPK15, LMTK1, TFPT, CYBRD1, LMBR1L, ZNF214, FBXO15, IFNAR2, ALG2, HOXB8, ANKRD22, KIAA1958, CRHR1, ZNF518A, ISLR2, CDH3, GLRB, MAGED2, RC3H2, GALNS, DGKA, ZNF564, OLFML2A, GPR137C, KIFC1, OLFML2B, CRAT, GARIN5A, ZNF782, DND1, MNMIP1, ZFP41, IFNLR1, ZNF431, TMEM63A, CLSTN2, KICS2, ARHGEF5, ATCAY, PGAP6, SPINK4, LETM2, GATAD2B, REEP2, SLC47A1, UBTD1, ARMCX4, KIZ, FGF5, CLEC11A, RNFT1, RRAGB, PLPP6, H2AC15, DGLUCY, RNF207, ELSPBP1, PCNT, GOLGA6L1, RASSF9, TMEM92, LGALS3, ZMYND10, C21orf58, PEX11G, ZNF468, ZNF565, SLC9A2, DDX25, PGAP4, WNK2, SLC38A12, SFRP2, SOX9, PPP2R3B, PNMA6A, ERP44, EBF1, PALB2, PIEZO2, XRCC2, FMO4, CLMB, ADRA1B, PRR5L, UNC13A, PDZD4, ZNF506, UPP1, MAGED1, ZDHHC12, FAM86B1, PROSER3, INAVA, SLC14A2, PGAM2, RAB39B, GNG7, SNX30, PLCD1, F2RL2, ZNF385C, PRSS16, EPS8L2, APLF, KCNE4, CCDC170, MDK, MVB12B, GPR173, ASXL3, MAP4K2, TIRAP, MAGEH1, ITGAX, AOPEP, ZNF680, PDLIM2, CDK5, MTHFSD, BUD13, ATP1B1, LACC1, SYTL5, ABHD12, MAN1C1, OXTR, FAM110C, ATOH7, CORO1B, CLIP3, PHYHD1, LIPH, HPD, FAM241B, ZNF554, STAP2, FAM162B, DHRS12, ATP1A2, ZNF653, DMRT2, RAMP2, FAAH, PARVB, CORIN, PRRT1, SLIT3, MGMT, WDFY2, PARVA, ZNF736, INVS, TAC1, LARGE1, CACNB1, CYBB, NOTCH4, LY6D, SHC3, HOXD4, EFEMP1, SLC25A53, FAAH2, FHDC1, ZNF527, LCE2B, NCCRP1, CYTH3, SBSPON, PDE9A, TCTN1, ST6GAL2, NQO1, KLHL22, ZFYVE27, SLC27A1, CYP4F3, ZNF221, RAD9B, H1-2, ZNF572, LAMP3, PRDM7, RBM24, LIAT1, HLA-DRB5, PPP1R11, DENND4C, TP73, ZNF671, S100A13, PLK3, GPR12, TSTD1, SDR16C5, PTRH1, C4orf33, ZNF45, H2BC18, ADCY2, CHST6, CNTRL, FITM2, TNNI1, GAB3, STX1A, IL12A, RAB11FIP3, CFAP70, MACC1, UROS, PKIB, SYNGR3, ECHDC2, CHPF2, LMNTD1, PPAN, ZNF701, ZFP42, CNN2, EMX2, ROM1, CCDC22, NBPF9, ZC2HC1C, LRRC37A, FCHSD1, BEND7, SHOX2, GPR85, ADARB1, TRAF5, MEIS3, HACD4, SFRP1, LOC728392, DENND2B, BFSP1, PLA2G4B, CCDC180, ZBED6, SLC45A4, POFUT4, MROH1, SSBP3, UPK3B, ANKMY1, MANSC1, KCTD19, PLEK2, IRAK4, LOXL2, RTL8C, SYCE3, GPRASP1, SAMD10, PORCN, HLA-F, KIF18B, IQCJ-SCHIP1, LGALS7, TESMIN, ADAMTS15, KBTBD12, ANXA1, ITFG2, BICC1, NHLRC4, YJU2B, RNASE4, ACP3, DENND2A, CCNI2, RIGI, NOS3, ADAM10, ADORA1, RTL5, RAPGEF4, LBH, SHROOM2, PRKN, FHL3, TFDP3, LZTS2, ITGA11, SLC12A6, LRRC20, IFFO1, RALGDS, ZNF28, CABYR, MROH8, TBC1D10A, MYCN, KPLCE, PCDHB16, DCUN1D3, HLA-DQA1, C3orf70, ZNF658, HCN2, VIPR2, ZNF358, CYP2C18, PRPH, PARP14, SRD5A1, EXT2, TUBB3, ABAT, PIH1D2, ZNF229, NTF3, ASB16, DNER, SCN2A, TIMP1, SLC44A3, TRIM7, ECM1, WDR93, SPSB2, LIMS3, ZNF208, CEP112, ANXA9, CASP9, ENDOV, KIF13B, ZSCAN12, FLCN, AVEN, NANOS3, EHD2, KRT1, KCNN3, PLEKHG4B, SHISA4, SPACA5, ABCB4, BCL3, MAT1A, CXCL12, CCDC80, AS3MT, SPINT2, CASP8, TGFB1I1, SYT17, ZNF341, ENHO, HLA-DQB1, GPHRA, ESCO2, ZNF487, ZKSCAN4, TTC39B, C4A, TTC39C, CR1L, HSH2D, FXYD6, ARHGAP35, TMEM217, ZNF510, HTRA1, SEMA4F, PRICKLE4, FRG2C, LRRFIP2, SVEP1, PRKAR2A, RAMP1, TPBG, AP4E1, ADAMTS2, ZCWPW1, MAP6, CSGALNACT1, COL4A2, GLIS2, LPIN3, LIF, ELK3, S1PR5, PAFAH2, AUH, PLEKHG6, HLA-DRB1, CCBE1, KIAA0040, SRC, SEMA4G, RIC8A, TLE6, CIP2A, DNAJC28, APOBEC3F, ZNF273, SLC7A8, CYP1A2, CAPN1, CDK10, ZNF844, CRIP1, LMOD3, ZNF808, WDR81, SERPINB4, ODF2, CHST8, FHIP1A, H2BC14, RBP7, QRFPR, CA5B, SEMA6B, REC8, NAPA, FBXL5, SYTL4, SLC16A4, NAGK, ENTPD7, CPPED1, MYEF2, COL2A1, TMEM150C, ROBO3, APPL2, SIRPB1, TMSB15B, DNAJC4, RCOR3, SLC12A5, SLC25A1, FNDC4, FLG2, FOXO4, ITGAV, TXNIP, TDRD7, PLXNA4, SPATA2L, NOS1, ADRA1A, RLN1, ZNF816, EEF1AKMT3, RHBDF1, ZSCAN31, FGF13, INPP4B, SLC9A7, DMBX1, PYROXD2, ARMCX2, DNAI7, SLC60A2, IRF7, COL5A2, ZNF337, ZNF724, GNG10, LDHC, UNC93B1, TMOD1, ATP6V1B1, ARGFX, TRABD2A, SQOR, ZNF117, ZKSCAN8, SMN1, TSKU, CALHM2, GSC, S100PBP, EDN1, GRIP2, KANK2, GPC1, SLC1A4, WDR31, ZBED8, CASTOR2, SPIN1, C14orf39, ZC3H12A, SHANK2, C1R, SLC26A11, TMSB4X, BEX4, WHRN, DDX60L, RSPH4A, INTS1, N4BP2L1, PGAP3, MAMSTR, PRDM14, PTK2B, VAV2, PTPN20, STX11, CFAP251, HYAL1, SPARC, HLA-DPA1, HAP1, MX1, CFAP61, ZNF285, NBPF3, HID1, CDCA3, CCDC69, MLKL, SERPINB6, ARHGEF40, TRMT2B, NRG4, ACACB, GRIK4, IRF5, LCE5A, FSTL4, KCNIP3, IL20RA, EYA2, PEDS1-UBE2V1, IGFBP6, FBXO10, GPR137B, ZNF486, RNF122, TMEM169, SLC4A5, AMER1, DOLK, CRYM, ZNF396, DDX60, GBGT1, PGGHG, C1S, CNNM2, MTMR11, AQP3, ADSS1, FGD3, SRRM5, PGLS, RBP4, TMEM134, MAPK8IP3, PRR4, ACADS, COL21A1, ZIK1, HMG20B, RENBP, CAPG, MSMO1, ASPSCR1, GRB7, IGSF9, PLEC, TCN2, LEKR1, USP54, ARAP2, FBXO42, ZNF583, ABTB1, TBC1D16, CARD19, ZNF20, USP51, C20orf204, SERINC2, CLDN15, BMP1, ZBTB20, BIVM-ERCC5, GPHA2, NUDT17, POU2F2, ARPC4-TTLL3, ZC4H2, FFAR2, WASHC1, MINDY4, PRAC2, ARL14, WTIP, ADAMTSL3, SYP, CDK5RAP3, PCDHGB5, ELMO1, ATXN7L1, ZNF813, TRIM34, SHF, CFAP57, NXPH2, POSTN, HSPB8, SLC40A1, C4B, ACER2, EEIG1, FAM156A, VPS16, HLCS, PPM1M, SYNGR4, PCDHA10, H2AC19, DRC8, PLAAT1, CRABP2, COLQ, MYL6, TLR3, HLF, TENM4, CAPN5, ZNF878, TOX2, NAV1, GRAMD1C, ZFYVE21, ZNF443, ANKEF1, DERL3, TRO, NR4A1, TRPM4, ZNF571, SLAMF6, ZNF816-ZNF321P, RHOBTB1, SYNDIG1, GPNMB, PRR15, YBX2, PCK1, MICA, NAT2, SPTSSB, NATD1, ELP1, CFI, GLYATL2, SYNE1, TRPM3, ASF1B, PSKH1, CYP2U1, SLC16A9, MYOM3, DOCK8, ACVR1B, LRRC73, SH3BGRL3, TMEM44, CELSR3, CARD9, DRC10, GOLGA1, PDZK1, FBLL1, PTPRM, KIAA1755, ASMT, GGTLC2, HSD11B2, SHISAL1, NLRP3, SCN8A, NICN1, SLC28A2, SLX4, SLC35C1, P3H3, MGST2, BHLHE40, NGEF, PECR, SLC10A7, SHD, TCP10L, IFT122, PPP2R2C, CLDN7, RNF32, DNM2, ULBP1, IFT172, TP53INP2, FIZ1, PTTG1IP, RAB30, CRELD1, COXFA4L3, PRSS8, CLIP2, CMKLR2, S100A10, CCNJL, MAPK4, ZNF738, ARMCX3, IL31RA, APBA3, TEP1, NMNAT3, SIRPB2, PRSS53, RGP1, IL20RB, APOBEC3D, DZANK1, GCNT2, LENG1, STAB1, UNC5CL, TTC21A, KDM4A, AKR1C1, PPP1R26, CYP2S1, TRIM32, TCEAL3, SCARA3, ATP8A2, SP110, ADGRG1, ZNF546, LMO2, ZSCAN26, BMF, H4C1, COL6A2, RGS3, AGMAT, ADAMTS8, CYP7B1, TMED1, FREM1, GMIP, ADAMTS13, DEPP1, AMH, ENPP5, CTU1, HLA-DRA, ZBED1, PHLDB1, NOTCH1, CCK, CYRIA, PPP1R15A, ETNPPL, TMEM45B, TCEAL9, TCEAL7, GIT2, SLC2A10, OSBPL2, MGARP, ACTR8, KCNE3, ZNF528, RBP1, INTS6L, ANKRD13D, CNN1, GABRE, DYNLRB2, ADAP2, CPT1C, MAFB, CH25H, FRY, TMSB15A, FUCA1, MYOF, SLC16A2, COL5A1, EPSTI1, GSN, ABHD1, DECR2, MMD, RALGPS1, SYDE1, PTPN4, PTGR1, SFRP4, PLBD1, HFM1, ZNF253, RFX3, VPS39, SNED1, ZNF654, ARHGEF17, APOL1, COL12A1, SIGLEC8, MST1R, SPIN2B, DNHD1, PHYHIPL, PLA2G7, GPSM1, MELTF, INMT, PIMREG, SORCS1, RHOF, PTK6, TMEM178A, LILRB3, MICB, ADARB2, CLSTN3, SCEL, UBE2L6, RAX, PLIN2, ZNF185, GBA2, RASSF7, ACSS1, ZNF354C, LRRC8A, MAPK8, MACF1, SEMA3A, ABHD6, LRRC34, PCDHA9, CFAP263, ZNF43, AKAP19, RYR1, RABEP2, PLAAT3, DENND2C, PBLD, ZNF275, ENTPD5, ADCK2, HEXIM2, CPA4, IPPK, BRICD5, PIPOX, ERICH5, CNTNAP3B, PIR, TRIM36, OSMR, RASL11B, TSPAN31, CD74, RD3, CCNA1, RNF180, GUCY1B1, ZNF799, C10orf95, SAMD13, DAND5, MYO18A, WNK3, ARFRP1, HSPA2, MAOB, DLG3, NRM, KRT7, ZNF774, TMEM200B, APOE, SNX33, ANKRD37, CDK3, LRRC17, POU2AF1, CLCN5, VEGFC, RIMS2, ULBP2, HMX1, ZNF100, ITGA8, CYS1, IGSF10, FN1, IL22RA1, YPEL5, FGD1, MAP2K7, ZNF532, TXNRD3, FBXO41, CELSR2, CDH6, LPAR6, TBC1D8B, ZNF691, MYL12A, PHLDA2, OLFM1, HMGCL, NFATC1, RTN1, MPZL3, ZNF560, TTLL3, NIPSNAP3B, CFAP90, TP53INP1, CAMSAP3, ESRP1, IER5L, CELF5, PTCH1, ZNF677, NAV2, UTY, DORIP1, BRD3OS, ZBTB7B, CYP26A1, SSH3, DEFB1, RSPH9, ATOSB, SEC61A2, ACBD7, DSC1, ANKRD34B, HYI, NUP62CL, AIRE, KRT19, GPR19, ZNF439, ADPRH, TAS2R20, GDPD3, ZFP1, GDNF, SLCO1A2, STX1B, CFAP95, C1QTNF3, SLC31A2, SGCB, ATP9A, PRDM5, GPRC5C, KRT15, RAET1G, SORBS1, MYL11, DDX19B, CCDC163, H4C5, NIPAL2, PPP1R3F, SBK1, ZNF793, MSR1, ACSS2, ALOX5, CFAP299, RBKS, FKBP15, PDGFRA, PRR27, FLRT3, ACOX3, AGAP9, LOXL1, ZNF577, GADD45G, ANXA3, DSE, GET3, ZDHHC1, TEAD3, FAM156B, PTGS2, CKLF, SYCE1L, ACCS, LRRK2, CRTAC1, PF4V1, RPTOR, ZNF230, EEF1A2, KIF27, TPRN, GBX2, MMP2, TMC1, CEP72, PALMD, CFAP53, DYRK3, H6PD, DKKL1, DLGAP4, GPR162, LNX2, APAF1, PHF2, FOXD3, DYNC2LI1, JAK3, ZNF329, AP1M2, NHLRC1, LUM, FOLR1, STK32C, SERPINB1, RANBP3L, SETD4, NRTN, PPFIA4, ITGA7, NEU3, CCDC57, MYZAP, IRF4, TMEM187, KSR2, ZNF829, FRMD4A, KBTBD4, HECW2, LRRC75A, PDE1B, NR5A2, TNFRSF19, NEMP2, RAB27B, EBF4, S1PR3, POTEE, ASB4, CHRNE, CIMAP1C, FOXA2, ZBTB43, ZNF641, TRIM38, RASAL1, MAP4K1, SACK1A, MAP1LC3C, IL15, NDUFV3, EXOC6B, LTBP4, THBD, MPL, NEBL, CHAF1B, NEIL1, SYT9, IGSF8, ZNF718, CLDN16, UAP1L1, PNKD, NPFFR2, RCAN2, STC1, VAMP5, KRT2, ARHGEF1, CXCL1, SCN5A, LCE2C, HYDIN, CNTFR, TBC1D22B, ABCA10, RAB43, RHBG, MFGE8, IGFBP4, LAMC2, SPINK5, HIGD2B, NPY, ZNF440, ECEL1, FRZB, PRSS3, PCP4, KRTCAP3, PLEKHM1, TIGD7, CCDC9B, PHACTR3, KCNAB2, VIPR1, INA, AK1, PGM5, CCDC32, CLIC5, LAX1, KLHL24, WBP1L, BAALC, CDKL5, SUSD1, TCEAL1, TMEM37, SCAND1, IFIT2, TMEM8B, NHLH2, SNX21, ZFPL1, APOL2, CNKSR2, SLC2A14, PEAK3, ANGPT2, VAX1, NTRK3, CPEB1, LTBP3, FOXP4, OCIAD2, PCDHAC2, ATL3, CIMAP3, NMU, PBX4, EXPH5, EPCAM, ANKRD42, GRHL3, ZNF25, RAB36, F8A2, EBP, DMRT1, ZNF700, USP35, TTYH3, TSPAN9, APOA1, RBAK-RBAKDN, NTRK2, AGFG2, ZNF681, DNAAF4, TSPAN4, RRM2, ZNF391, NEURL1B, RAB20, OBSCN, NQO2, NANOG, SLC4A8, DECR1, TBC1D3, UGT3A2, C1RL, FUT3, GDF9, PKIG, FLI1, FAM149A, CYTH2, ASB11, SOX18, ZNF141, LEP, BBOF1, CSF1, MYL9, LMO1, PLP2, ZNF491, MISO1, CBR3, TLX3, DAAM2, SCAMP4, SPAG17, H2BC17, CERCAM, KLF14, F8A3, NIPSNAP3A, SYNPO2, PLEKHH1, CLEC2B, RAI2, MFAP2, CCDC92, TMEM132E, ZBTB38, PALM, NIPAL1, SERPINB9, HMGCLL1, C11orf71, RTN4R, WIF1, RTL8B, HAVCR1, HOXD3, CCL22, SAMD9, DLK2, AKR1C3, ZNF768, MCMDC2, CCDC73, SH3RF3, RASSF2, MAP2, OVOL2, NOD1, C5, HMSD, TNFAIP2, POMT2, PLPP2, OAZ3, SIGLEC11, RTN2, SLC25A40, HAND2, SHROOM4, SPMIP4, CD302, HDAC11, ICAM1, CYP8B1, PIP5K1C, CTSL, DKK3, HLX, H2BC5, ZNF83, SCUBE2, B3GALT4, RAB19, CTNNBIP1, TMEM255A, KRABD2, LXN, APOF, SNPH, PSMC3IP, ERCC6L2, TMEM108, PLAAT2, IFT22, P2RX4, PARP12, FXYD5, CD24, CDA, WWC3, MYPN, ARL4D, HPS1, VANGL2, DENND6B, CAV1, PTGES, CD83, BTBD8, NAA35, TMEM154, PGF, MTCP1, TMEM41B, ZER1, BBLN, NGF, B3GNT9, SLC2A3, LDAH, FES, SPINK2, ADAMTS1, WDR24, HAS2, PKDCC, PODXL2, ARHGEF35, UCP2, DNAAF19, THBS4, PDE6B, TGFBR2, FFAR4, RNASE1, ZNF287, CCDC120, PYGO1, ILDR2, PTPRE, MAPRE3, BEAN1, BMP4, TNC, HTR3A, NUCB1, TMEM184A, SLC35D2, CASP6, FAXDC2, SLC30A10, CYP26B1, THAP8, PPP1R3C, ADGRF4, SLC9B1, PPFIBP1, PMFBP1, TMCO4, TUBGCP5, CRY2, ZC3H12C, ANKRD1, CD59, IFIT3, NIBAN2, HFE, ODF4, BORCS8, SLC16A12, CPT2, RASGRP3, SLIT1, HIF3A, TIMP2, CDRT4, BDH2, ICOSLG, SUMF1, ZNF449, ZNF93, GEN1, PRICKLE2, GPRC5A, DPYSL4, TFPI2, RILP, CCNE2, RDH16, HPSE, ZNF48, ASB9, KDF1, TLN1, PIK3CD, MLLT11, TMEM91, DNAJC25-GNG10, TSPAN11, NUP210, PCED1A, C17orf100, DACT3, TPRG1, EFCAB6, ABCA7, DAPL1, OPTN, CHGB, BMP3, MSH5, THEM5, ZNF860, IL18R1, RHOC, DMRTA2, NR2E1, SRPX, SPSB1, GCNT1, IQCK, G6PC2, RIC3, ACOT8, RTL8A, DAPK2, NAT1, IFITM3, FCGBP, ATP13A2, CALHM5, STEAP1B, HDX, ADHFE1, NOL4L, FBXL2, APBB3, TUT1, ZNF432, IFI35, H2AC18, APBA1, GK, GOLT1A, CORO1A, OLFM2, BLOC1S4, ZNHIT2, POLN, BEX2, SPACA6, CTNND2, AK8, MRO, TRPC4, EFNB3, PHTF1, APOL6, AMIGO1, GANC, FBN1, FUT1, MGAT5B, TMEM42, CPT1A, MGRN1, B3GALNT1, GBA1, PARM1, MATN3, RIPOR2, C8orf48, WNT16, TRIM56, APOD, RUSC2, CCDC87, GALT, ANKS4B, DNAJB5, LRCH3, KBTBD7, BORCS6, ZBTB16, MOB3A, PRELID3A, AIFM2, NRGN, TESK2, HARBI1, ZNF213, DNAAF11, KIF5C, PDCL, ZSWIM3, HACD2, JAM2, KCNA7, GPX3, SPTLC3, AK7, TMEM140, NRBP2, TEDDM1, TRAF2, CSPG5, SLFN5, CCDC89, ACTR1B, RELL2, KRTDAP, PLAU, SDR42E1, HCRT, CCDC152, NCOA3, P4HTM, DLG4, CD163L1, GNG11, NSUN7, RIMS3, GSG1, HCST, CDHR1, NBEAL1, H2AC20, CIART, C8orf34, BEND5, OSTF1, HOOK2, HLA-DQB2, PRRT2, ABCF3, ERAP2, DNASE1L1, STK36, RDH12, ZNF737, MGAT3, CLUL1, CCDC148, JUNB, XKR6, LIMD2, CFAP43, CD99, KDM8, MAPK13, LAMB2, SORBS2, ITGA9, MTCL3, CARD6, CD99L2, CRYGD, RGCC, PALM2AKAP2, FGF23, ZSWIM8, HCFC1R1, ZNF880, CTSV, IKBKE, RIBC2, CCDC146, BACH2, EFCAB5, LHX2, PRR19, MICAL2, CEACAM19, CRISPLD2, HMCN1, SLC25A52

Column: 12864_2018_4810_MOESM5_ESM.xlsx-Comb_Iso3_DW-Unnamed_2; 12864_2018_4810_MOESM5_ESM.xlsx-Iso3_Up_Down-Unnamed_23
Genes (540): CCNE2, SYTL4, PAPPA, C9orf72, BHLHE40, GPHRA, SLC16A13, CTSZ, ZNF28, HLA-F, H4C8, PPM1M, CFAP300, ZDHHC12, AMPD3, TIRAP, WFDC2, TTC39B, DPM2, ZNF836, ZNF677, CDCA3, ZNF440, IRF6, TMEM45B, TRMT2B, BEX4, MAOA, PXDN, MICB, CCNO, RAB36, TMBIM1, CXCR4, RBM43, ECHDC2, ZNF91, CLMB, HCFC1R1, NLRP3, ASF1B, NIPSNAP3B, C1RL, SLFN12, CYP2U1, ZNF691, SP100, EPB41L1, TDRD7, KCTD9, ZNF20, KRT19, SAMD9, ZNF883, MYL12A, MTMR11, DENND4C, IFT25, TSPAN31, PRSS3, ARMCX3, IFITM3, AOPEP, GNAI2, DECR1, FAM241B, USP54, SORBS1, CYBRD1, HLCS, GET3, MAGED4, HTRA1, ISLR2, ARMCX4, ACSS2, CDK5, AS3MT, GBGT1, ZFP28, RASSF4, BMF, NPY, H2AC18, TLE4, HLA-DPB1, DYNLRB2, CRELD1, ODF2, CARHSP1, ZNF221, CTSL, NQO1, FAM221A, CHAF1B, ADAP2, ZNF600, ZNF700, ZFYVE27, H2AJ, APOE, KIF24, UBE2L6, ZNF280B, KDM4A, BMP3, ZNF793, MAP2, PARP9, MSMO1, NTS, GOLGA2, PLP2, TGFB1I1, ENPP5, NUTM2D, DIP2A, H2BC17, ZSCAN16, LDAH, MEI1, BBLN, CLEC11A, TMSB4X, STEAP1B, PRAF2, ZNF862, TULP3, CA11, PTTG1IP, KIF27, IFI6, ZNF808, GK3, COL6A2, NAPA, LRRC8A, MPZL3, TMOD1, ANXA1, ULBP3, PHF2, CD109, HOXB8, GPX3, RIBC2, KIRREL1, CLDN7, DOLPP1, NOL3, CD9, DRC8, KIFC1, ARFRP1, ADAM10, TCEAL7, PCP4, OSTF1, TRIM32, SLPI, NINL, CR1L, ZNF141, KRT222, PLAT, GRHL3, PEX39, MAGED1, CRYGD, NSDHL, TP53INP2, SPARC, KIF13B, TRPC1, PARVB, ZNF682, ACTBL2, MGST2, TMEM169, OCIAD2, SCARA3, DLG3, ZNF880, GALT, WWC3, ANKRD23, PARP14, RNF122, MYCN, TRIM55, SH3BGRL3, ZNF667, GNG10, HLA-DRB5, MVB12B, ZNF841, C6orf141, CD59, MGARP, ZNF486, HFM1, CRABP2, IER5L, TMSB15A, NIPAL1, DIPK1A, MKX, ADCY7, ECM1, H2AC19, PRDM7, ZNF736, NME5, H2AC17, TMEM63A, CENPI, VPS16, ELSPBP1, ZNF546, ZNF160, MICA, RRAS, SPA17, RAB27B, TMSB15B, ALDH2, ZNF230, SYDE1, HMSD, ZNF563, HDX, ZNF528, MYL6, CARD19, CALHM2, RTL5, SRGAP2B, RLN2, IFI35, BCAP29, SCUBE2, IGFBP7, LPL, BIN3, PDCL, ZER1, SETD4, IRF2, FAAH2, CABYR, AMOT, PLEKHB1, DMRT1, CLCN5, SPINK2, SYCE2, GSN, ILDR2, EEF1A2, HNMT, KHDC1, ENTREP1, RNFT1, BEX2, LEKR1, CCL2, EPB41L5, CPPED1, LIMD2, CASP6, RIGI, HPS1, YJU2B, SPINT2, UPP1, C11orf52, PTGR1, GPRC5A, HLA-DQB1, PRDX2, CCDC122, CTSV, SERPINF1, ZNF701, DAPL1, RNF182, NUP62CL, SAT1, HMCN1, CSRP1, VAMP8, FBN1, TFPI2, TCEAL1, SQOR, OPTN, CFAP299, ZNF649, ERICH5, GMPR, TCTN2, IFNAR2, PCNT, LOC728392, ZNF43, ETFBKMT, ZNF491, ACOT8, RASSF9, WIPI1, ACBD7, IFT122, FBXO6, TNFRSF1A, MFAP2, CD70, ZNF165, CCDC32, LXN, SMIM14, NPAS2, EPS8L2, LRCH3, MAP1LC3A, FXYD5, MAP3K14, FXYD6, NIPSNAP3A, TNC, SULT1A1, TCEAL8, PCDH19, NGEF, MAGED2, ZNF441, ZNF117, PPP1R26, ARHGEF5, IFT22, NSUN7, ZNF611, ZNF747, PRTFDC1, PPP1R18, FXYD6-FXYD2, STXBP1, TSPAN6, SHISA4, MTCL2, LAMP2, SPINK4, PLAAT3, ZNF83, SPINT1, IFI30, OAS3, FLRT3, SERPINB6, CASTOR2, ADORA1, OVOL2, ZNF135, CD99L2, PMAIP1, XRCC2, S100PBP, SEC14L2, LCP1, TCEAL3, TRO, H1-2, HLA-B, GADD45G, ITFG2, ANKRD37, F8A3, TCEAL9, MAPK4, LIPH, RHOC, C14orf39, ADAMTS1, ZNF595, SLC2A3, LMO7, KANK2, KCNN3, ZNF816-ZNF321P, SLC16A4, ZNF253, HACD2, CAPN1, CCDC40, CD99, ANXA3, RTL8C, CTNNBIP1, ULBP2, MINDY4, TRAF5, RBKS, SACK1B, GNG11, ZNF433, FBLIM1, KRT1, NAA35, IGSF9, CCDC80, S1PR3, LAMA5, RNASE4, PIP5K1C, KBTBD4, MLLT11, YBX2, PECR, ZNF500, SCAND1, TRIM56, SSH3, PSMD5, SDR16C5, SLC25A40, C1R, KDF1, CA5B, USP20, S100A10, ELP1, HSPA2, ZNF85, CBR3, ERP44, ZNF492, HMGCL, SLCO1A2, URM1, LGALS1, H2BC12, PLPP2, SLC2A10, PTN, SDC4, HSD17B14, F11R, TSPAN9, SLFN5, MYL11, LNX1, PSKH1, LAMB2, PFKL, SLC30A10, EBP, PLEK2, ZNF93, ZNF724, ZNF525, SVBP, CCDC15, PIMREG, CCDC89, CASP4, SERINC2, NTRK2, MSANTD3, ZNF506, KRT8, TIFA, PRR15, TMEM35B, STK36, ABCA7, CYTH2, NDUFV3, TSTD1, AKR1C3, DYNC2I2, RHBDL3, NRK, ASS1, PGAP4, SHISAL1, CDK10, ZNF431, MAP7D2, NAGK, FN1, SYTL5, BBOF1, PCED1A, ZNF681, EFCAB6, TMEM255A, ASB9, NMU, SDR42E1, ZNF468, TM7SF2, DNAJC28, ECEL1, H2AC8, PNPLA4, MYO18A, NUCB1, ZNF100, PTRH1, ORAI3, ELMO1, RAD51D, ZNF726, GK, STAT6, MMP15, MGMT, IFI16, ALKBH6, C21orf58, PIR, APOBEC3B, TIMP1, C10orf67, PTPN6, EXT2, RBP7, DNER, RASSF7, SEC61A2, SERPINB1, SMARCA1, MAP6, TRIM38, PCSK1, MED18, CDK2AP2, IRS4, CRHR1, USP51, SYCE3

Column: 12864_2018_4810_MOESM5_ESM.xlsx-Iso3_Up_Down-Unnamed_25
Genes (13): HSPA1A, HLA-B, HLA-DPB1, HLA-DRB5, HLA-DQB1, HSPA2, IFI30, CTSL, HSPA1L, HSPA1B, ID1, HLA-F, HSPA4

Column: 12864_2018_4810_MOESM5_ESM.xlsx-Iso3_Up_Down-Unnamed_43
Genes (236): HSPA1L, RBM12, CAMKK2, PPFIA2, BTF3, AIPL1, HDAC5, KCNH2, PPRC1, CCT4, HSPA9, ENPEP, CDC42SE2, IPO4, GTF3A, YDJC, BCAT1, PSTK, ATG3, CDC23, ZPR1, PRAME, ATP5MC1, SMDT1, NHP2, PLXNC1, GPR87, PDE3A, FOXN4, CACNB4, RBFA, MDGA2, NOPCHAP1, TUFM, HHIP, RPL34, EARS2, TNFRSF10B, CAPN12, UBE2I, PHETA1, KCNQ5, TNFRSF25, RGMB, SLC6A15, TIMM21, ROBO2, ZNF488, HMGA1, RRS1, RANBP1, HOXA3, TMEM59L, PRMT5, CAPNS2, ZBED4, B3GAT1, PPL, NDRG1, SPDYE5, HCN3, LYAR, SOSTDC1, SLC25A28, NSUN2, NXPE3, PDCD5, SLC27A5, CYC1, FOSL1, NFS1, PAIP2, PLTP, CR2, TBC1D9B, SERP1, GLRX5, ENO4, TFB2M, FAM120C, NAP1L3, PREX2, MCIDAS, PSMB10, NELL2, SV2B, MEX3A, WDR41, METTL13, DNAH6, LRP2BP, MYC, EEF1D, NUDC, SLC24A4, HFE, MBNL3, SENP3, SLC7A5, RIOX2, KCNB2, PLD6, SH3RF2, FAM162A, IMPDH1, YRDC, RIOK2, NDUFAF4, TGFBR3, C5orf63, FHOD1, SRM, EIF3H, SERHL2, LIPT1, PTRH2, CYFIP2, MRPL22, HDAC3, TRAP1, NOP16, ESRRG, SDHAF3, ZNF365, TSEN15, HTRA4, SNCG, ZNF865, SLC7A6OS, STEAP1, PPIF, PRX, UBE2D2, TRIM41, HSPA4, CYB5A, KLF13, LYRM7, CYRIB, ARHGAP8, ANKAR, C18orf21, NOL4, CGREF1, ADISSP, FARSA, AEN, NAP1L2, ETV3, VARS1, KREMEN2, TINAGL1, HSPE1-MOB4, NPM1, KCNK2, NDUFAF3, IRGM, KCTD8, RPS27L, DOK6, PELI2, FAM110B, RPS7, SCN11A, LRRC4, LIN7A, NME1, MINK1, RSAD1, CHODL, APRT, PHRF1, NIP7, DDX54, SLC7A3, CACNA1H, FASTKD1, IMP4, RSL24D1, NANOGNB, SLC13A4, ZNF236, DNAJC2, XTBD1, PCDH10, HSPE1, PLPPR1, HSPA1B, NGDN, DTNB, DDX41, TMEM160, TIPIN, KCNQ2, QDPR, FABP5, SOX12, ADRA2C, MAPKAPK3, GPR176, PPM1G, ARRB1, HNRNPM, HSPA1A, JTB, CFAP69, DCAF5, GABRA5, SLIRP, ATP6V1C2, CDCA4, SLC8A1, RPL17, KHDRBS3, TAF9, ATG4D, RPS10, XRRA1, NDUFB9, SYT1, GALNT14, RLIG1, CUL4A, GRPEL2, CLEC2D, HDAC4, NDUFAF2, MRPL3, SLC1A3, GALNT13, RPS14, CACYBP, CDC123, PROK2, DNAAF3, VMA21
